Paper: PMC13692690
Source: Rummagene, which extracts columns of genes from supplementary tables. Genes are given as human symbols even where the study used another organism, and not in the table's order.

Column: zrag129_supplementary_data.docx-7-S36
Genes (19): RPS28, RPS26, RPS27, RPS20, RPS21, RPS29, RPS18, FAU, RPS19, HTR1E, RPS5, RPS17, PSMD1, RPS23, RPS25, RPS15, RPS24, RPS13, RPS16
